Paper: PMC10812383
Source: Rummagene, which extracts columns of genes from supplementary tables. Genes are given as human symbols even where the study used another organism, and not in the table's order.

Column: crc-23-0312-s02.xlsx-Fig3A_CRC_data-Unnamed_2; crc-23-0312-s02.xlsx-Supplemental_Figure_3_OC_data-Unnamed_2
Genes (14): SETD2, ATM, KRAS, BRCA2, ARID1A, RB1, KMT2D, BRCA1, RPL22, LRP1B, PIK3CA, PTEN, TP53, APC

Column: crc-23-0312-s02.xlsx-Fig3B_EC_data-Unnamed_2
Genes (15): KRAS, RPL22, BRCA1, ABL1, PIK3CA, TP53, PTEN, BRCA2, ATM, APC, KMT2D, LRP1B, ARID1A, SETD2, RB1
